Paper: PMC12721125 (part 143 of 164)
Source: Rummagene, which extracts columns of genes from supplementary tables. Genes are given as human symbols even where the study used another organism, and not in the table's order.

Column: peerj-13-20467-s006.xlsx-c5_go_v2023_2_Hs_symbols-Unnamed_948
Genes (140): SMARCC1, ZFAND6, ZC3H12A, WNT3A, PTGS2, PRKAR1A, NUP37, MAPKAPK2, RAPGEF3, MMRN2, OR2T3, PNP, RHOB, SPTBN4, NAMPT, ZBTB16, TMF1, TRPM8, SLU7, NIPAL1, SLC34A3, PPP2R3C, NCAM1, NLGN1, TTC8, PLD3, SPDYA, NFAT5, PORCN, SERPINE2, TRIP12, UTF1, NCF1, UGT1A4, TLE3, PCSK1, TRIM31, SNX9, NDUFS4, YES1, VPS37A, CRIPTO, SUCLA2, TRAPPC6B, RILP, TCIRG1, RPS4X, SCYL1, MTG2, SNX15, PICK1, PPP1CC, ZNF675, TLCD4, SYT2, PNOC, NQO1, PRKCI, MTHFS, OR6C3, PQBP1, TTC7A, PRNP, MAGED1, XK, PCGF2, NEURL1, PYHIN1, TSC2, MITF, MIF, UBE2B, SMAD3, PSEN1, TRNAU1AP, RBBP4, PRAMEF9, KIF9, VSNL1, RIPOR2, TRIM75, ITPA, SATB2, PDCD10, STRA6, RTN4, TMEM9, SLC8A1, RFC4, SPAST, LRSAM1, ZFP41, ZNF33A, RPL6, NFAM1, RGCC, THSD4, VPS4A, PREPL, TUBGCP2, ZKSCAN1, PIF1, MEPCE, NEU2, RIDA, PGAP1, RAB11FIP3, UBE2Q1, TMEM53, SLC1A2, MCU, PRKCG, SERPINF1, SEH1L, SKIL, SOX8, MORF4L2, RGPD1, OR52A1, ZNF608, PDCD2, TPD52L1, SLC30A7, SLC4A10, NDUFA3, PARD6B, OSR2, TRAP1, TAF8, ST6GALNAC4, PLP2, SMARCE1, WFDC13, TTPA, THY1, NLRC3, STAT3, PPM1E, RB1CC1, MAU2

Column: peerj-13-20467-s006.xlsx-c5_go_v2023_2_Hs_symbols-Unnamed_949
Genes (137): SLC9A1, RPS6KA2, PARP6, TPR, SELENOK, ZKSCAN2, MTOR, SYT3, RARA, SMO, SPP1, PSENEN, PRC1, METTL13, MAX, PRKAR1B, PRDM1, ZEB1, TRIM77, TM6SF2, PLPP3, CIMAP3, MOSPD1, RBL1, MNT, SRI, OTP, VPS4B, RBBP7, SDCBP, TRIM37, SOD1, SLC4A7, PRKCZ, NUP43, TICAM1, SMC2, NARS1, TRPV1, TAF9, TUBGCP3, SLC33A1, SLC1A3, TRNT1, RFC5, UTP14C, WFDC2, ST6GALNAC5, TUBA1A, STRC, SUCLG1, PGAP2, RNF10, TMPRSS12, ZFYVE16, STAT4, SERPINF1, TRIP13, PYM1, PPP1R13L, MLC1, ITPK1, SFRP1, RTN4IP1, YAP1, SPATA22, NLRC4, PRG4, TTLL1, RPL7, TMPRSS6, PPM1F, PCNA, RAB11FIP4, YTHDF2, RIPK1, PCSK5, TSG101, ZBTB17, RHOC, UCMA, NLGN1, POSTN, PRRT1, NFKBID, ZFP57, ZNF614, ZNF33B, TMED2, NEXN, TCN1, TIAM1, TMF1, TTC7B, PID1, SNX16, KIFC1, MAPKAPK3, SCAF8, TRAPPC9, MTHFD1, NLGN2, RGPD2, POLR1B, NCAM2, MDGA1, ZYX, UBE2Q2, ZNF683, SLC35A1, SKOR1, PPP2R5A, SMOC2, LSM14A, OR2T33, SMAD3, PLD4, PDCD5, MAGEH1, OR6C4, PTK2, NR1H4, WRAP73, VPS37B, NFATC1, NEU3, SOX9, UGT1A5, PNPLA1, TRIM2, PDCD4, NCK1, NDUFS5, COXFA4, VTI1B, TEK, RGS2

Column: peerj-13-20467-s006.xlsx-c5_go_v2023_2_Hs_symbols-Unnamed_950
Genes (137): TRRAP, OTX2, WAPL, TRUB2, SUFU, SLC35A2, SDHA, TTLL3, RFK, SPRY2, SMYD3, OR6C6, NEU4, WFDC3, ZBTB49, VCX, TSPO, TRIM65, OR2T34, TNFAIP6, SELP, TRADD, PIH1D1, NF1, ZNF619, VSNL1, NFATC2, RMND1, ULK1, SMPDL3B, ZAN, PTK2B, PRKD1, TMEM100, TICAM2, SORBS3, ROBO2, S100A6, RLIM, SKOR2, PSMC1, PDE2A, MTHFD1L, NR2E1, TAF9B, RILPL1, SPC24, NLRC5, TCN2, MOV10, NLRP2, PRKAR2A, POU4F2, PRDX3, PPP1R15B, MTPAP, XPO1, ZNF34, ZKSCAN3, TM9SF4, PSEN1, RBL2, NBL1, MOSMO, PRKN, KIFC2, RPS6KB1, VPS37C, NLGN3, COXFA4L2, NDUFS7, PPP4C, ZIC1, RAB35, PDCD10, MAGI3, RGPD3, PRDM11, NUP85, SCML2, SLC1A4, SYT4, TRPV2, RPL7A, MDK, UBE2QL1, TMTC3, POTEE, PGAP3, PDCD6, ZFP36L1, TRIM27, SERPINF2, SP1, SMC4, PAX2, STAT5B, TRIM3, TYMP, TLK2, PLVAP, NCAN, PRICKLE1, LSP1, PNPT1, NFKBIZ, TRIM8, MLH1, SMAD4, TUBGCP4, ST6GALNAC6, QRICH2, ZFX, SNX17, PDS5A, RBP4, METTL3, MBD1, SLIT2, RGS4, STAC, RARG, SFRP2, MAPT, UGT1A6, NCK2, PRDM15, PLEKHA3, TELO2, SLC9A6, TUBB2A, ITPKA, PPP2R3C, OR52A5, SUCLG2, ZNF784, YTHDF1

Column: peerj-13-20467-s006.xlsx-c5_go_v2023_2_Hs_symbols-Unnamed_951
Genes (137): TSN, TNP1, ULK2, SDHB, SMC1A, ZNF620, KIFC3, TRIM9, SLC35A3, SEMG1, MTREX, PGAP4, PRDM12, SLIT1, PRKAA1, ZNHIT1, STAC2, SETD2, OR2T35, NDUFA5, TIFA, PDCD5, TRAF2, SLURP2, TNF, YTHDF2, MRGBP, POTEF, NLRP1, MLH3, PSMC2, TMEM107, SGK1, PSEN2, RPS6KB2, WASL, VTI1B, RHOA, UBE2R2, RILPL2, MTHFD2, NF2, PDS5B, PRKAR2B, SOX9, STAT6, PDGFA, PRLHR, SNX18, NCDN, WFDC5, TMEM214, SPX, SNW1, PRKN, NFE2L2, ZKSCAN4, NCKAP1L, ZBTB7B, TTC36, ZMYND10, RFPL1, TSC1, SLC1A6, LTA, NCK1, RASIP1, TUBB2B, SLC35B1, PTK6, TSPEAR, MAL, PRDM16, TRIOBP, NME5, PPP1R9B, PIK3CB, PPP4R2, MAS1, RNASEL, TTLL8, PPP3CA, MPIG6B, TUBGCP5, SYT5, NR3C1, SAMM50, UGT1A7, XRCC2, PPARD, ST8SIA1, RAB12, OR6C65, ZAP70, TAL1, MDM2, VPS37D, TRIM71, NLRP3, ZNF341, PAX6, SP2, OVOL2, ZFPM2, SPC25, TENM1, RMND5A, RGPD4, MBD2, SULF1, NID1, NUP98, TYMS, RD3, MICAL3, SNAI2, ROM1, VDAC3, PDCD6IP, RAB6C, SMC5, RBPJ, PLXNA1, SCNM1, TRIM3, POLDIP3, OR52B2, TESC, RPL7L1, PLEKHA8, TMBIM6, ITPKB, ZGLP1, SLA2, NDUFS8, NFATC3, TNS2

Column: peerj-13-20467-s006.xlsx-c5_go_v2023_2_Hs_symbols-Unnamed_952
Genes (136): RBM15, PIK3CG, RBX1, TSG101, SEMG2, ZNF345, PPP4R3A, KIT, POTEI, TSPYL2, OR6C68, RIPK4, UGT1A8, ZMYND8, TNFAIP3, NHERF1, RFPL2, TTN, XRCC3, SEC13, SULF2, OXTR, NHLRC1, SMAD2, PDX1, RELN, TRPM2, NUSAP1, ZMIZ1, RHOB, YWHAH, SLIT2, TUT4, NCK2, MPV17L, PPP1CC, NFATC4, PLXNA2, RGPD5, NDUFA6, TRAF3IP2, NUCLEOLIN, PRDM2, POLR2G, TTC8, SOX1, MEAK7, STK11, SDHC, TF, SLC1A7, SMARCC1, PTH, MAS1L, PBX1, PRKAR1B, TNXB, ZIC3, PLEKHJ1, PPP2CA, VDR, MLKL, NLRP5, PRKCD, SRC, NR4A1, PIK3IP1, RPL8, VPS4A, ZNF641, PDCL3, MBD3, TUBGCP6, PRDM14, MRPL12, NLRP10, SARM1, SPACA3, TUBGCP2, SLC35A4, ZBTB7C, TMEM119, ST8SIA2, RACGAP1, TRIP4, TERF2IP, PDGFB, RNF139, UBE2S, TAL2, ZBTB1, UCK1, PRDM13, TMOD1, OR52B4, RP2, NEDD1, TRIML2, LTB4R, PSMC3, SGK3, SMPD1, WDPCP, RMND5B, RPS7, SMC6, MTHFD2L, ITPKC, NME8, WFDC9, SPDL1, SP3, USF3, OR2T4, PRNP, TSFM, PDCD6, SLC35B4, TNP2, RAB7A, TIRAP, ZKSCAN5, SYT6, SETDB2, SNCA, PRKCA, TMC8, PGAP6, MALT1, SNX19, STAC3, MIIP, NID2, NCK1, PTK7, MTRR

Column: peerj-13-20467-s006.xlsx-c5_go_v2023_2_Hs_symbols-Unnamed_953
Genes (136): TKFC, ZBTB16, ZBED3, RFPL3, NINJ1, SLIT3, NCOA2, SH3BP1, ST8SIA3, SNW1, TUB, RACK1, RC3H1, NLRP6, TRMT10C, SMAD3, UCK2, IVD, MRTFA, MUSK, MLLT1, PDZD4, TUBB, PGP, TULP3, ZNF423, SOX10, PDCD6IP, SLC20A1, SEH1L, POTEJ, SNAI2, PIK3R2, NEFL, PELP1, TSPAN15, SMCR8, ZMIZ1, TMOD2, OR52B6, RPL9, NDUFA7, VEGFA, PBX2, TUT7, MTHFS, RPUSD3, PPP2R1A, PRDM14, RAD1, ZEB1, P2RX7, MAP1S, NIN, PRKCB, SCAI, PDGFRA, NXF1, TTC5, KRAS, OR6C70, SYT7, PRKCE, VPS4B, TRIP4, UGT1A9, TULP1, RHOJ, PPP4R3B, SPDYA, STC1, USH2A, PIK3IP1, TOB1, ZDHHC15, PTK2B, ZNF653, PPCS, SPAG5, RPH3A, ROCK1, WLS, ZNF347, SLC35A5, NDUFS4, PPP1R1B, PSMC4, RET, PRKCH, SULT1A1, RGPD6, TRAF4, PRDM4, PTPN1, SLC35D1, TNFRSF1B, NMNAT2, MECP2, OR2T5, THY1, SP4, TOB2, TMCO1, RIPPLY1, PRR5L, STK39, RNF10, NR4A2, PROM1, SRGAP1, WNT5A, SUPT20H, NLRP2B, SMPD1, SNX2, LTF, SDHD, PLK3, ZKSCAN7, ZMYND15, PRKAA1, MRAP, RBM20, NCK2, MAX, MBD5, TAP1, TESK1, PLXNA3, SENP7, TSC1, TUFM, SFRP1, UBE2T, NFE2L2, TMEM176B

Column: peerj-13-20467-s006.xlsx-c5_go_v2023_2_Hs_symbols-Unnamed_954
Genes (136): ST8SIA4, SFRP2, TLR9, SRGAP2, TWSG1, SLITRK1, SMAD4, ROCK2, PIM3, ZNF268, PTPN11, ZNF668, UBE2U, TP53, TSG101, SPHK1, IYD, ZKSCAN8, SEC11A, ZNF304, PBX3, RGCC, UCKL1, PRKCD, SP5, SOX11, PRKCA, TRIT1, PRDM5, TMOD3, RPLP0, P4HTM, SLC35B1, TULP1, MBD1, UGT2A1, NEK7, WNK1, MAP2K4, WAC, TF, SMG1, RBM46, TUT4, NEDD9, RIPPLY2, NCKAP1, SOD1, PRKCI, RC3H2, NINJ2, SNX4, TWF1, PSAP, RAD17, RIC8A, PRC1, NLRP3, ZNF148, NMT2, PGR, PPP1CA, TUBB1, MRTFB, MEF2C, STOML2, PDPK1, NDUFA8, PPP2R5B, RFPL4A, MRAP2, ZNF350, WASHC1, SYT8, SENP2, TTPA, NYNRIN, TTF1, WRNIP1, OR2T6, VGF, MVD, SULT1A2, RPS3, OR52D1, SPAST, SH3RF2, PRKCG, NRBP2, TRNAU1AP, NOG, RAD23A, ZNF827, MTIF2, NFKB1, SERINC3, RNF103, RPUSD4, SLC20A2, TNFSF12, MBD6, NCOR2, TMEM106B, TRAF5, TLR1, SLC35D3, ZDHHC17, PRDM16, NINL, NMNAT1, USP19, OR6C74, KSR1, RGPD8, ZBTB7B, PRPH, SMPD3, TARBP2, TYMS, STC2, PDE8B, PPP1R9B, SCGB1A1, MLLT10, ZMYND10, PLXNA4, PIK3R1, TOP2A, PSMC5, PLN, TMEM215, PGS1, SUPT6H, SNX20, PELI1, LXN

Column: peerj-13-20467-s006.xlsx-c5_go_v2023_2_Hs_symbols-Unnamed_955
Genes (134): PLXNB1, NNT, PRKCQ, PTPN2, SOD2, PSMC6, PAF1, PIK3R2, TWF2, PLOD1, RIN2, SLC35B2, UGP2, SNX6, RAD23B, WNK3, SYT9, SNCA, RPL10, ZNF669, PRKCB, NKAP, XCL1, PDIA4, PDX1, NFKBIA, PRPH2, NISCH, PBX4, MBIP, RNF207, PEPD, LY75, SMAD5, NCR3LG1, KSR2, ZNF10, RBP4, OR52E1, TLR10, STX4, ZPR1, SLC22A1, MLLT3, SERINC5, RFPL4AL1, TMBIM6, STEAP1, S100G, NRP1, MBD2, MSTN, SRGAP3, PPP2CA, SPHK1, REG3A, ZNF207, VASH1, TTBK1, OR6C75, U2AF2, PSEN1, SCO1, NLRP4, PPP1R15A, TYRO3, TRNT1, PHB2, PRKACA, ZNF296, SLC35G1, SFRP5, TRAF6, UGT2A2, TARS2, TFAP4, TMOD4, ST8SIA5, JMJD8, OBSCN, NEK1, UBE2V1, ZC3H12A, PRKCE, TOP2B, SYF2, PPP2R5D, TTF2, TRADD, SLITRK2, SMG5, TMEM59L, PTPN3, RNF11, PPA2, PRDM2, OR2T7, NOD2, SOX12, MAP2K5, PIN1, RGN, RGS1, MSANTD1, ZNF354A, PRDM8, CNOT12, PRKCZ, TULP2, SNX21, SPICE1, WASHC3, TMEM165, TUBB8, RAD18, SENP3, PHC1, NCKAP1L, RSAD2, VIPAS39, TUT7, NDUFA9, ZFPM1, WDR26, SHH, MEGF10, MTIF3, SP6, NEMF, TRPS1, SULT1A3, TUBA1A, MVK, NOTCH1

Column: peerj-13-20467-s006.xlsx-c5_go_v2023_2_Hs_symbols-Unnamed_956
Genes (136): SHTN1, SERPINB4, RGCC, PPP2R1A, PERP, PPFIA1, PLXNB2, NOTCH2, ZNF354B, PTPN6, PPP1R15B, SOCS3, PSMD10, STEAP2, S100P, WDR41, TUBG1, KTI12, TWIST1, SLITRK3, RB1CC1, TTF2, SYTL1, REG3G, UBE2V2, PHYH, PELI1, LY86, SOD3, SEC11C, SLC22A11, ZFYVE27, MBD3, PRKCH, RBPJ, OR6C76, PLOD2, TBC1D22A, UGT2A3, TMC1, OR2T8, NKX2-5, ZNF35, PIK3R3, SCO2, SRA1, SULT1A4, TLR2, RIPPLY3, PRKACB, NCSTN, RGS10, TTC8, MTLN, TUBGCP2, RNF111, ZW10, RPLP1, PRDM5, ZNF100, PTGS2, SMG6, RAD21, PDX1, ZC3H8, TAB1, TYROBP, SOX14, SMAD7, SLC36A2, PRKCG, TRAF7, PCARE, MEGF8, PAFAH1B1, NDUFAB1, SNX22, PHC2, TMIE, NLRP6, TRUB2, WDR77, SFTPD, PRKCB, TFRC, UACA, PPP3CB, TYR, NOS3, SETD1A, NEK10, ZNF365, PRKCZ, PRKD1, ST8SIA6, WNK4, ZNF674, XCL2, NCKIPSD, UMPS, ZPR1, MYH1, SLC35B3, SP7, VASN, PRR12, VPS13B, RGS14, NFKBID, MLLT6, TOP3A, TNRC6A, UBASH3B, PINK1, KARS1, RNF220, NLGN1, TMEM174, SNX5, STXBP1, MSGN1, RUNX1, SST, TRAT1, OBSL1, MBTD1, MTM1, NSMAF, SPIDR, OR52E2, RPL13A, PTPN22, MAP2K6, TYMS, TNK2, NOCT

Column: peerj-13-20467-s006.xlsx-c5_go_v2023_2_Hs_symbols-Unnamed_957
Genes (134): RGS11, PPP2CA, OR6F1, UNC5C, SLC22A12, TNC, ZWILCH, PTPN1, PRKN, VPS54, SMIM22, MYH10, UGT2B10, PEX10, WIPF3, TUBGCP4, PPP4R1, RPLP2, TMC2, ZDHHC2, PAK4, VAT1, MEIG1, PENK, RNF114, PPFIA2, PSME1, NLGN2, TGFA, TBX1, MSL1, SNX6, TNRC6B, RUNX2, PRDM6, RAD21L1, STAR, NDP, SGCD, PCDH12, SOX15, RGS2, WDR81, PRKAR1A, MAP2K7, SMARCA2, NCMAP, SLC35B4, RPL26, SIN3A, SAPCD2, SP8, PRKD1, TRIM33, PTPRC, ZW10, MTO1, SRPK2, NLGN1, TRAT1, PLOD3, SLC37A1, STEAP3, MCM10, TUBB4A, SLITRK4, TWNK, ROBO1, PI4K2A, KAT2A, SULT1B1, NOTCH3, SETD1B, TADA2A, NDUFAF1, MTMR4, WNT3A, SYTL2, NOSIP, REL, NSMF, PPP3R2, PHF10, STXBP2, NLRX1, UBE2W, SOST, TUT4, ZNF449, TUBGCP3, PTPRA, ZNF101, RGL1, ZMPSTE24, ODAM, LY9, ZNF354C, PRR7, LANCL2, TMEM175, TNNC1, PIP4K2A, SPIRE1, PRKCI, ZNF675, XIAP, ZNF503, SOCS5, PRKDC, UNG, SNX24, OR52E4, TLR3, NEK11, PIK3R5, NFKBIZ, PDZD7, TOPAZ1, RBBP6, UBR3, UBA6, MBD4, SCRN1, MMP12, UBE2B, NOD1, SEC13, UBA52, RC3H1, PLXNB3, RLN2, SERPINB9, OR2V1, TSC1

Column: peerj-13-20467-s006.xlsx-c5_go_v2023_2_Hs_symbols-Unnamed_958
Genes (133): UBE2Z, PRDM8, SOCS1, PIK3R6, NOTO, NTF3, MEOX2, UPB1, RPL38, ZNF777, NLGN3, SOD1, NMI, TMEM178A, SETD5, PPFIA3, SLITRK5, WLS, PHF12, SUMF1, STEAP4, PTPRE, ZMYM3, PRKCZ, OR52E5, PIP4K2B, RNF207, RGS12, TSFM, TP63, TMC3, NGF, NDUFB1, VAX1, NEK2, PDZK1, ZNF107, SGPL1, ZNF541, MSL2, RGL3, TUBGCP4, RELB, MCM2, MTOR, UBB, PLP2, SERPINE1, NHERF1, SYTL3, SRC, WNT5A, USH1C, TGFB1, UGT2B11, SMPD3, TNNC2, SEC22B, RAB4B, ODF1, SP9, TRIM71, TUT7, SMARCA4, PRKAR2A, RNF115, SOX2, STXBP3, SOX17, PRAG1, OR2V2, MTNR1B, TYRP1, PCDHAC2, TYMS, NCOA1, RDH10, ZDHHC21, SLC37A2, PTPN11, PRKD2, TADA3, TLR4, LY96, XRCC5, SLC35C1, ZNF684, SIN3B, MMP13, RHOA, WDR91, OR6J1, S100A10, TNRC6C, RAD50, TBX15, PER1, ROBO2, PRMT2, PRRT2, MBD5, PARD3, NLRP5, NOD2, SNX25, SCARB1, LARS1, SULT1C3, PRDM1, PI4K2B, RBCK1, SDCBP, TREM2, SSTR5, PSME2, PLXNC1, MYH11, PPP2R1A, TNF, NECAB2, UCN, PRKN, PRKD1, KAT2B, NOTCH1, WASHC5, SLC22A15, PEX12, STAP1, RPP14, MAP3K10, UBXN1, TWF1

Column: peerj-13-20467-s006.xlsx-c5_go_v2023_2_Hs_symbols-Unnamed_959
Genes (133): NLGN4X, MCM3, ZNF358, NIBAN2, MTPAP, MTOR, OR2W1, STARD13, LYAR, TRIM13, SYNJ1, TWF2, SDHA, TUFM, UBA1, WNT7A, NOVA2, UBE2A, UGT2B15, VMA12, PI4KA, PARP2, TNNI1, WFS1, NOS1, WDR19, OR6K2, UGT2A1, RDH13, MAP3K11, SLITRK6, ZNF112, LARS2, PTPN14, OR52E6, RAD51, ROBO4, PHF20, TAF10, PRDM14, PRDX5, MYH13, ODF2, NCS1, TPGS1, TNFAIP3, STIM1, PCM1, PPFIA4, XRCC6, RGL4, NTF4, UPP1, SUCNR1, SH2D2A, PIP4K2C, RPP21, WNK1, MMP14, SCIMP, SERPING1, UBE3A, SPDEF, RNF213, MC4R, PTPRK, SLC35H1, USH1G, PRL, SEC23A, ZNF69, SOX4, REST, ZMYM4, RICTOR, PPT1, SLC22A16, RALBP1, PRKRIP1, RPL5, PRSS12, TRIM72, NOTCH2, KBTBD2, UCHL1, SLC37A3, SOX18, S100A13, SOX15, NEDD4, NHERF2, TMC4, PER2, MSL3, RGS14, VEGFA, PLXND1, PRMT5, TUBGCP5, PRKAR2B, SYTL4, TGFB2, ZNF628, STAT3, TOB1, SOCS2, SULT1C4, TLR5, RNF121, TBX18, NOS1AP, PGA3, PSME3, PLPP2, SNX27, PRKD1, PRDX4, SNCA, TYR, PILRB, SMARCA5, SINHCAF, NDUFB10, ZFP36L1, PRKN, NOD1, PGC, MERTK, SRF, NEK3, RBM10, SF1, UHMK1

Column: peerj-13-20467-s006.xlsx-c5_go_v2023_2_Hs_symbols-Unnamed_960
Genes (131): SRPX2, STAT5B, UBE3B, TCF12, RPP25, RAD51AP1, PRLR, RBM24, STARD8, TMC5, SETD2, PHF20L1, TPPP2, UBAP2L, RPS14, ZNF830, NPHP1, TNNI2, RETN, PGA4, TGFBR2, RECK, PGLYRP1, SPAAR, SOCS3, TUT4, NIFK, UGT2B17, PPT2, RGS16, ZNF692, SLC37A4, RAMP3, SLC22A17, WNT1, SYNJ2, TMEM203, OR52E8, TOM1, SLC35D1, RNH1, SPI1, SMARCC2, PODN, WNK4, SAA1, PSRC1, ZMIZ1, RIPK1, USH2A, PARP6, MYH14, SIRT1, MCM3AP, LATS1, PRDM7, PRICKLE1, WDR33, PTPN23, PRKD2, NCSTN, ZNF362, SUPT6H, NTRK1, TNFRSF11B, SNX18, MSTN, YES1, UBE2B, SF3A1, UNC119, MTRES1, PCP4, SMAD4, MUC1, PSD, ZMYM6, PRKAA1, TAF8, OR6K3, TRIO, SNX3, NEK4, NOD2, PTPRN, PEX1, SEC23B, NOTCH3, PRKCA, NENF, NOSTRIN, NOS2, MCOLN1, PROP1, MMP9, TLR6, UNK, SYTL5, VEGFC, SOX9, WRAP53, KCNAB2, UPP2, SCN10A, LYG1, SOX2, RGN, ZNF114, SDHAF3, NLGN4Y, NDUFB11, TUBGCP6, CIMAP1A, OR2W3, UCHL5, PIN1, TYW5, MESP1, RNF122, NID1, ROCK1, MAP3K12, PLPP3, SULT1E1, STIM2, PPFIBP1, TRIM21, PROM2, PKHD1, UBA52, SHB

Column: peerj-13-20467-s006.xlsx-c5_go_v2023_2_Hs_symbols-Unnamed_961
Genes (131): MNT, UPF1, TAFAZZIN, PTTG1IP, TXNDC15, SMARCE1, PLAUR, ZNF135, UBA5, USH1C, ZP3, NOTCH4, SF3A2, NTRK2, SPIB, UBE2D3, PRDM9, PRG3, NONO, UBE3C, MUL1, LATS2, PCSK9, PTPRN2, PGLYRP2, SS18L1, NLRP3, TSC2, SCN2A, ZNF703, UBQLN2, PTAFR, TRIM22, RIPK2, MYH15, SPATA2, TP53, SOCS5, SHC1, THBS1, OR52H1, NDUFB2, NIN, WNT10B, SOX21, SWAP70, TNFSF11, PAX2, NPHP3, NOS3, PEX10, NEO1, ZNF366, MSX1, PROX1, ROBO1, PPFIBP2, NEK5, STC1, SEC24A, SLC35D2, RGS17, RPP25L, SULT2A1, SNX30, PRKAA2, SLAMF1, CIMAP1D, RNF123, UGT2B28, SMO, ROCK2, NDE1, LYG2, PRRT2, SLC39A1, TNNI3, SDHB, UBAP1, MTRF1, PRKN, KCNJ11, SFPQ, MDM2, STIL, PGA5, PLPP6, MAP3K20, PRKDC, UFL1, PRKCB, NPHP1, PODXL, TRIM27, PRMT3, PINK1, UTRN, OR6K6, WDR48, RPS27L, SAMD4A, RBM46, SPIDR, WNT7A, TMC6, PRMT1, RELN, UFC1, TARM1, TCF15, RANGRF, YTHDF2, MET, ZNF117, UPRT, TUT7, TAL1, PI4KB, MCM4, RAD51B, TLR7, PHOX2A, STIMATE, WWC1, VGLL4, ZNF705A, RFLNA, SLC67A1, RGP1, PSD2, TMEM38A

Column: peerj-13-20467-s006.xlsx-c5_go_v2023_2_Hs_symbols-Unnamed_962
Genes (132): NOP53, MT3, MAP3K5, SCN5A, MYH2, PROX2, SULT2B1, ZP3, OGFOD1, STC2, UFM1, UBE3D, RPS3, SLC39A13, MORC2, MGAT3, YTHDF3, SMURF1, ROS1, UQCC3, PEX12, PTBP1, RNF125, NPR2, KCNQ1, MCM5, TBC1D10C, PRKG2, VHL, PGC, NEK6, PAX6, SPIC, PROK1, ME1, PRNP, TLR8, SPHK1, LBR, NKAP, PXN, MTRF1L, RPP30, NDUFB3, PRKCI, ZNF335, RIPK3, PHOX2B, SHH, UBAP1, RFLNB, ZNF12, PDE6C, RGS18, TRIM36, TSG101, SFTPD, ZPBP, XBP1, TP53INP1, PIAS4, TNNC1, NTSR1, PPM1H, SASH3, NDEL1, WDR77, LYN, WNT5A, OR6M1, THBS4, NES, TAMM41, NPC1, NINJ1, UBR1, RELT, UNK, SMO, NME2, SNX33, POSTN, PLCL2, SLC35D3, STK39, TNNT1, SOX3, PLPP7, SF3A3, TMC7, UBAP1L, OR52I1, TCF21, SPRTN, ZNF705B, WWP2, ZNF367, STK11, UXT, UGT2B4, RASA3, PRSS12, SEC24B, SSBP1, USH1G, SNX4, PRKAA1, SYK, NPHP4, RAD51C, PRKAB1, TRIM25, SDHC, UPF3A, TYMS, PRDX3, PSEN1, UBE2N, ROBO2, SLC22A2, SLAMF8, PURA, PRMT2, RGS1, MVK, RBM47, PINX1, TAPT1, MTCL2, ULK1, PHB1, TMEM38B

Column: peerj-13-20467-s006.xlsx-c5_go_v2023_2_Hs_symbols-Unnamed_963
Genes (132): NPTN, SSH1, UPF3B, PROM2, SNX7, TMEM64, RNF126, OR6N1, OPA1, MGAT5, NOS2, NETO1, ZP4, SYT11, PIP5K1A, UBAP2L, PSEN2, MCM6, TNNT2, YWHAZ, MORF4L1, TBC1D21, KDM1A, UBR2, UGP2, SLC26A5, SPI1, PRKACA, PRKCD, RGS10, RAD51D, THPO, ZNF365, UVRAG, SLC35E1, NUAK2, UPF1, SLC39A7, PMEL, ZNF705D, TRIM75, PRKCQ, NEK7, MTRFR, RGS2, RBM7, RPP38, PIBF1, UBB, RGCC, STK11, TASOR, TRIM32, TCF23, PYCARD, SNX4, WEE2, WDR77, NPHS1, PPP1CA, SREBF1, SCN8A, RPS4X, NOD2, SH2D1A, NDUFB4, VAPA, PTEN, PLEK, PGK1, PRDX4, OR52I2, PRRX1, NPEPPS, WWTR1, SMTNL1, POU4F2, SUMF1, ZNF37A, UBE4A, UBA52, PINK1, SF3B1, NDN, MVP, PRKN, ROBO4, RIT2, PXK, STRIT1, LCK, UNC13B, NKX2-1, MAP3K7, PDLIM5, SCAMP5, TLR9, SOX30, RPGRIP1L, SNAP25, TPCN1, OR2Y1, SRC, TWSG1, MEAK7, TBL1XR1, RELN, MYH3, TMC8, UBE2NL, NISCH, SDHD, PEX13, WWP1, RET, ZNF121, ZPBP2, PRMT5, PAX8, MTA1, NPY, LYPD1, USH2A, XDH, SEC24C, PHB2, SORBS1, UGT2B7, TNNI1, PRTN3, SHOX2, STK33

Column: peerj-13-20467-s006.xlsx-c5_go_v2023_2_Hs_symbols-Unnamed_964
Genes (128): PRL, UBE4B, PPP1CC, RFX2, SLC22A23, ROBO1, PTGS2, SNX9, PRKACB, PITX1, USP53, SLC8B1, RBM8A, UBC, TAFAZZIN, SH2D1B, ZNF385A, UQCC2, TNNT3, PIGA, UGT8, LYPD8, SUMO1, PRMT6, PSEN1, NEK8, SOX4, RGMA, MTA2, SNX5, NKX2-2, PSMD10, OR2Z1, RPP40, UPB1, ORC2, VAC14, ZAP70, NETO2, TBXAS1, PKD1, ROCK1, ST8SIA2, PGPEP1, TPCN2, SEC13, SORL1, SNAPIN, UBE2B, UCN, RAD54B, STOX1, MAP3K9, UBR3, NDUFB5, TRIM34, TCF24, PEX14, WWP2, TMEM9, NOTCH2, TNNI3, RPS7, PBRM1, MPHOSPH8, TXNIP, NPTX1, PML, WEE2, SPINK5, TRIP13, SIM1, RAB10, STK3, LDHB, TMEM102, ZSCAN2, MYADM, SCNN1A, PPARG, VAPB, MIA3, MCM7, KDM3A, ZNF124, PLEKHA1, SYVN1, TMCO1, OR52J3, UBE2T, USP10, YKT6, TBC1D23, XPO1, SRF, PDZD7, MTUS1, MYH4, PROX1, PRRX2, RGS11, NDNF, NRAS, SEC24D, TBXA2R, NLE1, NODAL, THY1, RNF128, SREBF2, OR6N2, SF3B2, MECP2, SLC43A1, RPS6KA1, NUGGC, PHF10, SCIMP, SMURF2, PRKDC, ZNF382, WFDC2, REM1, PRKACA, PRKCZ, NPHS2, RGS20, USP14

Column: peerj-13-20467-s006.xlsx-c5_go_v2023_2_Hs_symbols-Unnamed_965
Genes (131): NPM1, MTX1, TYK2, UBE2D3, PROP1, ZNF383, USP16, PITX2, PHLDB2, SEC31A, TRPC3, SRF, SLIT1, SCRIB, RGCC, RGN, RNF13, PLIN5, STAP1, PPBP, SLC35E2B, PTK2, UBOX5, TRIM38, VASH1, PRKACG, RGS16, TIE1, ZBED6, ZBP1, TBC1D32, WWTR1, PABPC1, STK4, MTA3, RPS6KA3, LIG1, RPTOR, NEK9, RGS3, NSF, NDUFB6, PEX16, PGPEP1L, NPL, PRMT1, UBQLN1, RAD54L, PSMC3IP, TNNT2, VAX2, PEX13, UGCG, MYC, UNC5C, PKD2, NUP62, TCIRG1, VAPA, MKKS, SURF1, OR3A1, SNX3, TACR1, UROC1, OR52K1, TMEM97, MICOS10-NBL1, TRAF2, PRR5, PPP1R9A, NF2, LYST, SLC9D1, WNT1, ZBTB35, NPY, MPO, MAP4K4, ZSCAN21, USP10, UBE2V1, SEH1L, SNX6, SORBS3, SOX8, MCM8, ZNF705G, PIGB, ROCK2, NPLOC4, SCNN1B, SST, SPN, PROCR, TCF3, PNLDC1, XPO4, SIM2, RAB11B, NDP, SLC51A, TALDO1, TECR, ROCK1, TOGARAM1, ZRANB1, RGS2, RBX1, PSTPIP1, SORT1, NLRC3, SMYD1, PTCH1, NOTCH1, PCID2, KDSR, SLC22A24, USP17L2, SHARPIN, UBR4, SF3B3, WIPF3, MYH6, NKX2-5, PRRX1, OR6P1, TMEM126A, RAB11A, MED1, STRA8

Column: peerj-13-20467-s006.xlsx-c5_go_v2023_2_Hs_symbols-Unnamed_966
Genes (129): UNCX, TAFA3, SENP1, OR6Q1, PTK2B, SPAG5, MAPK1, OR3A2, TBL1XR1, PSMD9, PHLPP1, TCN1, RNF130, SOX9, SCNN1G, PTAFR, RAB11FIP2, ROM1, USP25, UBR5, ZNF384, MYOC, MEF2A, RGS2, WNT2B, TCIRG1, PKIA, VN1R1, UBQLN1, TIGAR, NKX3-2, UBQLN2, MPRIP, STAU2, SF3B4, ZBTB7B, RAB11B, TRIM44, RPS6KB1, ROCK2, NDRG1, UROS, PHEX, OR52K2, PRNP, NSFL1C, RGS6, MKS1, WNT10B, ZNF746, SCX, PLK2, SOD1, PRKAG1, SPP1, TMPRSS3, MTX2, STRADA, UBE2V2, MTDH, PCK1, NDUFB7, PRTN3, LIG3, MCM9, VCP, NR2E1, XBP1, NF1, PEX19, TECRL, SNX7, UBXN6, PIGC, NPM1, STXBP4, PPP1R9B, RPS10, ZBTB1, PEX5, SLC8A3, SLIT2, PRR5L, NRAP, SHC1, PROX1, SIRT1, UGT8, PRMT5, RAD9A, PPIA, TRAF3IP2, PABPC1L, NOTCH4, PROSER3, NFATC4, PITX3, YAP1, RGMA, TP53, TMEM109, SRY, RGS4, KHK, TRPC6, TBPL1, RREB1, SEC31B, TMEM64, ZNF132, LYZ, TCF4, PTEN, USP17L2, SMYD2, RC3H1, SLC35E3, VASH2, MYH7, TYRO3, NPY5R, MIEN1, SLC22A3, TOGARAM2, PNPLA2, SOS1, USP16, NUPR1, NLRC4

Column: peerj-13-20467-s006.xlsx-c5_go_v2023_2_Hs_symbols-Unnamed_967
Genes (129): SEC16B, PIAS4, MR1, SOS2, TEX2, TPGS1, NKX6-1, USP26, NR2F1, YIPF5, SLC35E4, TCFL5, PTEN, PKNOX1, RPS6KB2, MTF1, SOD2, SLK, RGS5, TRIM5, RAD9B, RSPO2, TRPC7, TBX1, MAPK14, UEVLD, SPX, MEF2C, UPF3B, NRP1, WNT11, ZP3, OR6S1, PABPC1L2A, ZNF133, PMEPA1, MTX3, VARS1, PKIB, OR52L1, VNN1, SHFL, RGS4, UBE2W, UBR1, PTF1A, RNF133, UHMK1, USP50, PCM1, PNPLA3, UBXN10, NGF, LIG4, RAB11FIP5, MCRS1, NDRG4, PPIB, MYH7B, RORA, TIRAP, PTGDR2, NSG1, SUSD2, SNX8, RGS7, STIL, TCP1, PTK6, STRADB, TP63, ZNF749, ST18, TARM1, TRAF5, SLC22A31, NF2, TMPRSS6, TCF7L2, PRRX1, PRRC1, PRPF19, TMEM120A, NPRL2, MIF, PRKAG2, ROPN1, UBR7, SNAI1, SF3B5, NR1D1, SPAST, PEX2, SCRIB, SENP2, MLLT6, NDUFB8, ZC3HAV1, TCN1, PRKDC, ZNF394, LYZL4, SP1, VASP, OR3A3, OGG1, RC3H2, TMIGD2, NPHP1, NLRP1, RAB11FIP3, PRODH, PIGF, PEX7, SEC61A1, UST, XPO1, KIT, SIRT6, PPP2CA, ST8SIA1, SLC9A6, PROC, RHOA, MYOCD, WNT4, PHF20L1, UBASH3B, PTAFR

Column: peerj-13-20467-s006.xlsx-c5_go_v2023_2_Hs_symbols-Unnamed_968
Genes (129): TDG, TMEM150C, PHACTR1, YME1L1, YOD1, PIGBOS1, NR4A2, TBX15, SLURP1, RHBDD3, SNX9, RNF139, PTEN, NSFL1C, LYZL6, PABPC1L2B, PNPLA6, NPRL3, USP38, MRC2, VN1R2, LIMK1, STAT1, WNT3, TH, NLRP2B, TRAF7, PPP2R1A, TLR3, OR4A15, VARS2, TNF, OR6T1, PRODH2, UBR2, OGT, PTGS1, VPS9D1, PSEN1, MDC1, VARS1, MTOR, SECISBP2, TPM1, NGF, SLCO1B3-SLCO1B7, RAB13, PPARA, VBP1, PEX26, TRIM52, ROPN1B, PTPN14, SF3B6, MIIP, TSGA10, SOS1, UBXN2A, MYOZ1, SPATA4, NR1H2, UBE2D1, NDUFS2, UNK, ZCCHC3, PDCD10, STRIT1, PRKG1, NPHP4, TBC1D10C, NSG2, RSPO3, RAE1, RPGRIP1L, PLCB1, PTGDR, RPS9, SLC22A4, SOX9, NHERF1, SIX1, ZNF395, PKIG, SNAI2, SEC61A2, MYH8, RGS6, SRC, RHOB, SP3, PROM1, ZP4, PTPA, TPGS2, SEPHS1, RHAG, STAC, STK11, MEIOSIN, RGS8, NDUFB9, UQCRQ, USP6NL, PPM1F, SLC35F1, PIGG, MAPK3, SELE, RAB11FIP4, TCP11, TMTC2, UHRF1, NKX6-2, WNT5A, SUV39H1, KLHL25, ZNF134, RCHY1, TCOF1, PIAS1, MUL1, RPS11, ZNF750, TCN2, SHMT2, MLXIPL, ULK1, PRKAG3, UBQLN4

Column: peerj-13-20467-s006.xlsx-c5_go_v2023_2_Hs_symbols-Unnamed_969
Genes (131): PICALM, PDCD6, TLR4, SP1, UPF1, SOX1, YOD1, TPRN, RCN3, TCP11X1, SIGLEC10, VN1R3, SPC24, MUTYH, SEPTIN4, NRCAM, THEM4, UBR2, NHERF1, MYH9, SELENOK, XDH, PRKAR1A, PRR16, TBX21, RTN4, TNFAIP3, RHBG, TPM1, PTPN1, PEX3, SORCS2, OR52M1, SMAD3, USP4, TMEM163, PTGDS, PPARG, STK24, UTP3, NQO2, LIMK2, SLN, MACIR, PTGFR, PSMC5, UBE2D3, OR6V1, RAN, SNAI3, MYOZ2, TSNAX, VARS2, ZDHHC1, TRDMT1, PIGH, MEAF6, NHERF2, SEC61B, ZNF75A, PIK3AP1, PLK1, OLFM1, WNT3A, RAB12, NR1H3, MPC2, SLC22A5, SLC35F2, TESC, TMTC4, PSMD10, NLRP3, PHGDH, SVIL, NDUFC1, MRNIP, UBR3, RNF14, PTGS2, STAT2, PPP2R2A, ROPN1L, NPHS1, TENM1, RAB31, PURA, RPS6KA2, STAT1, VIM, RHOJ, MAPK7, ZNF135, RGS9, STX4, TDO2, SELPLG, NTMT1, PPP3CA, ST3GAL4, PROX1, MUC1, NKX6-3, UPB1, SFPQ, TRIM56, PSEN2, MINK1, SIX2, YWHAE, UNC13D, MET, PKMYT1, PRL, NTN3, PNPLA7, SP7, TBX18, UBXN2B, RHEB, RGS7, OR4A16, VCL, RPS12, KMO, PABPC3, ZNF396, NECTIN1, VASP, RPUSD3, WNT7A

Column: peerj-13-20467-s006.xlsx-c5_go_v2023_2_Hs_symbols-Unnamed_970
Genes (130): MPIG6B, SEC61G, RRAS, TRIM58, RANBP1, WNT9B, TNFRSF13C, MYLK, TPM2, SMIM14, PPEF2, PEX5, RGS8, RIPOR2, SNCA, LMTK2, PTGS2, STC1, SORL1, RHEBL1, MAPK8, STAT3, SEMA4B, PIDD1, RPS13, RDX, NHLRC1, SIGLEC16, SP7, NAIP, PLK2, VCL, OR4A47, NR1I2, RAB13, NPNT, PRLHR, TLR6, UBE2O, VN1R4, UBR5, SYF2, OR6X1, NLGN1, TSNAXIP1, ZDHHC11, SLC22A6, PSRC1, NHERF4, STXBP5, UBR4, RHCE, UPF3A, TBX19, OMA1, RHOA, PABPC4, SPC25, MXD1, XYLB, PRKAR1B, ZNF136, PURB, MRPS27, NUAK2, PIGK, MALT1, PSKH1, VAX1, NLRP6, ZNF764, PNPLA8, PHOX2A, OR52N1, SMAD7, TCF3, PTK2, MYB, SLC35F4, SFR1, PPP3CA, NDUFC2, SPAG6, WNT4, STK25, TECR, UNC93B1, VEZT, YWHAZ, MITF, NEDD4, PSEN1, RAB8A, TF, NRDC, ST6GAL1, PTPN11, TENM2, MLH1, METTL21C, MECP2, WARS1, NTSR1, TEKT3, THEM5, RNF144A, KYAT1, NR1H4, PIK3CB, SFXN1, SPAG8, TMEM165, RYK, TNFSF11, PKP4, PSMD10, TRAF6, PDCL3, RPUSD4, ROR1, SEMA7A, TREM2, ZNF397, PPP3CB, UPF1, ZDHHC2, SIX4, ULK1, VDAC1, USP44

Column: peerj-13-20467-s006.xlsx-c5_go_v2023_2_Hs_symbols-Unnamed_971
Genes (130): SEC63, SNW1, TRIM6, TMEM175, RASA1, PLA2G1B, PURG, NIBAN1, MGARP, NEDD4L, TPM3, MAPK8IP1, RHCG, TACC3, PPIA, WNT5A, TET1, PDE3B, PNPT1, SPDEF, SLC22A7, RIPOR2, ROR2, PTPN22, RACK1, RNF144B, MAP2K3, OR52N2, MED1, PTH, ZNF408, VCP, SFXN2, NANOS3, WARS2, OR6Y1, NPTN, PABPC4L, PSEN2, PRKAR2A, PTK2B, NUBP1, STMN2, PRAG1, TCF7, MYLK2, PSMA1, TNNI3, WT1, PTCH1, NDUFC2-KCTD14, NREP, UCMA, SIN3A, NLN, TNFRSF14, PHOX2B, RELA, TEX101, SHMT2, NUCB1, ZER1, PPP3CB, SKI, SMPD4, ZDHHC12, RAB14, TFR2, SPAG9, TENM3, PML, TREH, NOL3, RIPPLY1, OPA1, ZNF138, USP13, VAX2, PSPC1, STXBP5L, MPL, SEMA4C, NISCH, PTBP1, PTPN1, SMIM22, UCHL5, LMTK3, RYR2, KYAT3, TLR7, UPF3B, MLH3, PEX5L, STC2, RSPO3, STAP1, ZBED6, RHOA, SLC35F6, USP10, SORT1, SAMD4A, TREX1, ULK2, ZNF77, MYCBP, SPAAR, TSPAN8, VIL1, RPS14, SERP1, PIGL, PIK3CG, NRBF2, UBR5, MRRF, THNSL2, SPDL1, PRLR, PIGK, RGS9, VNN1, VSX1, MKS1, STAT4, MYBBP1A, NR4A3, USP47, TBX2

Column: peerj-13-20467-s006.xlsx-c5_go_v2023_2_Hs_symbols-Unnamed_972
Genes (131): STAT5A, SPART, MYG1, OPN3, ULK3, NIM1K, SLC36A1, SLC22A8, NUDC, VDAC2, RNF10, TRIB1, MAPK8IP2, S100A7, TRIM62, PDPK1, TPCN1, TET2, ZFAND2A, SLC12A2, NRN1, XRN2, SEL1L, RTN4, STAT1, MLLT3, PEX6, MYBL1, RALY, TNFRSF18, MYLK3, PPIF, NRBP2, RAD51, TPM4, PPP3CC, ZNF41, TBX20, ZC3H12A, REXO4, VNN2, NEFH, SPIDR, TEX22, PRCP, SIN3A, MGST1, PIGM, POFUT2, STMP1, PLA2G5, TADA2A, NDUFS1, TSPY1, NRARP, VSX2, STK11, TREX1, SPAAR, TFRC, UBR7, SMO, RNF146, NR4A3, SUZ12, PRKAR2B, UQCC2, KYNU, PTH1R, ZNF778, RIPPLY2, SPEF1, MAP2K6, NBL1, MEF2A, SERPINB7, PTEN, PTK7, PICALM, PABPC5, RB1, NLGN1, TLR8, PTBP1, MS4A1, VILL, RAB17, USP7, ZDHHC18, ZNF14, RPS15, PTCH2, WNT7A, USP15, VCAN, RHEB, SPI1, WFS1, OR4A5, NLRP3, PSENEN, TENM4, ROS1, SIRPA, PTPRC, RHOC, SEMA4F, USP16, THRSP, TMEM37, UCN, SOAT1, PTPN23, NOP2, SNX6, PIK3R1, MPV17, OR52N4, MLST8, PSMB4, OR7A10, PIH1D1, LONP1, POGZ, PRM1, RHD, SFXN3, USP6, NUCB2, TCIM, SAMD4B

Column: peerj-13-20467-s006.xlsx-c5_go_v2023_2_Hs_symbols-Unnamed_973
Genes (130): TCIRG1, NSD2, NCK1, RPS3, UNC119B, MYL10, NRDC, TSPY10, PRM2, SARNP, PSMB5, PPM1A, RHOG, LONP2, SORBS3, PICK1, MS4A2, S1PR1, RLN2, SIRT2, VCX, PSTK, PIK3R6, MKKS, MYLK4, NRARP, L2HGDH, MME, NKX3-1, RUNX1, SLC36A2, MEF2B, PTGS2, RNF148, RAP2C, PTBP2, SIN3B, NDUFS2, TRIOBP, PRDM14, SPAST, OR52N5, TPCN2, MMP2, UBXN1, TERF1, MYBL2, TLCD3B, PTPN9, MAP3K14, PACRG, POM121, RHOD, WNT9A, WTIP, THY1, NOP53, SOAT2, ZNF785, UFL1, SLC23A1, RBBP8, NEFL, ZDHHC2, PPP3R1, NME2, PTHLH, SMOC2, SVBP, ZDHHC5, RAF1, TBX3, TMEM38A, ZNF410, STRA8, WDR1, TLR9, PTGIS, POLA1, TRIB2, ZFAND2B, TRIM68, STK39, NRN1L, SELENOS, SERPINE1, USP8, SLC12A6, PEX7, USP20, VPS16, USP9X, STAT2, TADA3, PTPRC, STAT5B, SPACA1, MAPK8IP3, OR7A17, PLA2R1, MGST2, MRAP2, RFFL, SPIB, TEX264, PTPRJ, PINK1, SEPTIN12, OBSL1, PRKCA, VEGFA, TET3, YBX2, ZNF140, RNF125, RAB18, PER2, WARS1, NUF2, RPS15A, TNFRSF21, SPINK1, RHOQ, SFXN4, NLGN2, USP10, PIGN, SPHK1, TPPP, ORMDL3

Column: peerj-13-20467-s006.xlsx-c5_go_v2023_2_Hs_symbols-Unnamed_974
Genes (130): XPNPEP1, PIGT, USP16, RFPL1, VIL1, UHRF1, LRGUK, NRP1, TERF2, USP10, TRIM8, PTPRF, PLAA, RAMP3, ZDHHC5, SORL1, MYC, SMPD3, MPC2, CIMIP4, NLGN3, SINHCAF, TSPY2, NOPCHAP1, ZMPSTE24, MLH1, PRM3, WDR36, NMRK2, NLK, SEPTIN2, USP9X, STAT3, S1PR2, TGDS, MSTN, SPIC, RNF128, STUB1, PTAFR, ZNF79, SGCA, NEGR1, RIC1, NCK2, USP9Y, VPS18, MAPK9, RHOF, RIPK1, POLA2, STOX1, NRDE2, RNF149, SLC1A1, SERPINF2, UBXN2A, PPM1B, PF4, PTBP3, OAS1, YBX3, USP22, RPTOR, RYR1, SFXN5, NDUFS3, VCX2, PSRC1, PAFAH1B1, WNT9B, RBL1, RAB19, TNFRSF4, OR52P1, TMEM38B, NUMA1, ZNF683, TAF1, TBX4, PTGS2, TPP2, RPS16, TPPP2, TMED2, SLC36A3, MSGN1, PPT1, RARA, MICB, PREX1, SLC23A2, SRC, PTPRJ, PTK2, OCIAD1, TM9SF2, PTTG1IP, ZNF141, POM121C, MEF2C, SPICE1, TRIB3, TEC, MAP3K5, ZNF415, MYO19, SPACA3, SKP2, TRIP11, MMP3, PINK1, PRKCB, SOX1, SARS1, RNF213, SYDE1, PIP, NRCAM, WARS2, UVRAG, OSGIN1, LACC1, PIGO, MYO10, TLR9, PFKFB2, STAT6, SPG11, OR4B1

Column: peerj-13-20467-s006.xlsx-c5_go_v2023_2_Hs_symbols-Unnamed_975
Genes (131): OCIAD2, OSR1, TNFSF11, SLC22A1, MMP9, OR7A5, TRIP6, PTCD1, XRN1, NCKAP1L, SLAMF1, ZNFX1, ZDHHC7, OR52R1, SH3BGRL2, PRKCD, RNASEK, SEPTIN6, RSPO1, PFKL, MSH2, STAT5B, NLRC5, MAPKAP1, TPT1, MIF, PISD, TF, TRPV4, RYR2, PTH, MME, TRIM13, TMBIM6, SRD5A1, MYO15A, TGFB1, STRA6, PTK2B, POMGNT2, SMURF2, ZNF8, YTHDC1, RPS17, PRIMA1, RNF150, PTPRN, SYDE2, OR4C11, RNF216, WDR47, PTX3, PGF, SPIRE1, VCX3A, SOX10, NEK3, VPS41, MAP3K7, NLGN4X, RNH1, PLAAT4, PAK1, POLD1, SLC36A4, TSPY3, S1PR3, UCHL1, USP3, USP6NL, PIGP, RHOH, STX18, SIRT1, NRP2, MPP2, PRMT7, SLC24A1, PIN1, SCGB1A1, RIGI, RANGAP1, SQSTM1, PTK2, RGMA, SORT1, RAB1A, PPM1N, ZNF418, PJA2, TBX5, NRP1, NDUFS4, MYCBP, WT1, WDTC1, VILL, ZNF416, RARB, NSFL1C, PTCH1, VAPA, STK16, VBP1, UIMC1, MYOC, SPACA6, TAF6, TERT, PXYLP1, VASN, NOCT, TPPP3, LARS1, OAS3, TMEM150A, TESPA1, VAC14, TMEM63A, LRRK1, NUP62, TMEM102, MT1A, MEF2D, PRKCA, SETD2, SGCB, RBL2, SPOCK1, ZNF142, NPHS1
